Paper: PMC10806141
Source: Rummagene, which extracts columns of genes from supplementary tables. Genes are given as human symbols even where the study used another organism, and not in the table's order.

Column: fncel-17-1298685.nxml-Table_4-Gene_ID
Genes (25): ACTB, CALB1, CSPG4, DLG4, DRD1, DRD2, GABRA1, GABRA2, GABRA3, GABRA5, GALC, GFAP, GRIA1, GRIA2, GRIN1, INA, MBP, NCAM1, OLIG2, PVALB, RBFOX3, SST, SYP, TBP, UBE2D2
